Gene lists read by software from the paper's tables and supplementary files (Rummagene). Names were converted to human gene symbols, whatever the organism studied; row order is not kept.

Genes (7): IDH1 IL6 LDHA OGDH PFKM PKM TNF
Column: biomolecules-15-00959.nxml-Table_1-Species

Paper: PMC12292597
